Paper: PMC8550159
Gene lists read by software from the paper's tables and supplementary files (Rummagene). Names were converted to human gene symbols, whatever the organism studied; row order is not kept.

Column: fendo-12-752756.nxml--Gene
Caption: CA, USA for analysis of 21 genes associated with overgrowth and intellectual disability ( **Table 1**)  The complete list of genes in the gene panel for tall stature analyzed during sequencing provided by Inviate Corporation©AKT2AKT3CDKN1CCUL4BDIS3L2DNMT3AEZH2GLI3GPC3KPTNMED12MTORNF1NFIXNPR2N5D1PHF6PIK3R2PTENSETD2SPRED1
Genes (20): NF1 GPC3 GLI3 SETD2 PIK3R2 NFIX DIS3L2 AKT2 PHF6 AKT3 EZH2 CDKN1C KPTN PTEN MTOR DNMT3A MED12 CUL4B NPR2 SPRED1
